Paper: PMC12412623
Gene lists read by software from the paper's tables and supplementary files (Rummagene). Names were converted to human gene symbols, whatever the organism studied; row order is not kept.

Column: ADVS-12-e07871-s002.docx-2-Antibody
Genes (9): FUBP3 GAPDH IGF2BP2 MAP1LC3B NOVA1 PTBP1 PTBP2 PTBP3 TCEAL1
